Paper: PMC6645565
Gene lists read by software from the paper's tables and supplementary files (Rummagene). Names were converted to human gene symbols, whatever the organism studied; row order is not kept.

Column: pgen.1008253.s005.xlsx-Table_S4-Unnamed_2
Caption: process categories in blue and downregulated genes in green. See also S3A Fig and **S4 Table**  Mitotic genes from enriched GO categories that are downregulated in iECs and devECs.(XLSX)  Click here for additional data file
Genes (24): ANLN, ASPM, AURKA, BORA, CENPE, CIT, DYTN, ESPL1, HAUS6, KIF11, KIF23, MAD2L1, MAD2L1BP, MASTL, MCMDC2, PLK1, PLK4, PRC1, PTTG1, RACGAP1, RTTN, SPC25, TTK, ZWILCH
